Paper: PMC9162339
Source: Rummagene, which extracts columns of genes from supplementary tables. Genes are given as human symbols even where the study used another organism, and not in the table's order.

Column: pgen.1010228.s005.xlsx-Drosophila_CMAP_Input-Unnamed_1
Caption: criteria yielded 95 upregulated and 87 downregulated genes to input into the CMAP pipeline (**S4 Table**)  Input and results for the CMAP analyses.(XLSX)  Click here for additional data file
Genes (40): ACADSB, ACO1, ACSS3, AMT, ASL, ATIC, BKGD, DCXR, DHDH, DHTKD1, ELOVL7, FAH, GALE, GART, GBA1, GLDC, HGD, HIBCH, HPD, IMPA1, LIG3, MAN2B1, MPC2, MYORG, NGLY1, PFAS, PRDX6, PSMA1, PSMB2, PSMC4, PSMD8, RIDA, SARDH, SLC2A8, SORD, SPSB3, SRR, TAT, TH, TTR

Column: pgen.1010228.s005.xlsx-Drosophila_CMAP_Input-Unnamed_4
Caption: criteria yielded 95 upregulated and 87 downregulated genes to input into the CMAP pipeline (**S4 Table**)  Input and results for the CMAP analyses.(XLSX)  Click here for additional data file
Genes (28): ACE, ACP1, BBOX1, C19orf12, CCT5, CD109, CIT, CPB1, CRYAB, CYP2U1, DHRS11, DNAL1, EXOSC3, GAR1, GLIS2, GNAQ, GTPBP4, IFI30, LYZ, MOV10, NSUN7, PDCD11, PGLYRP1, RFC2, TMEM135, UBC, VMP1, ZDHHC24

Column: pgen.1010228.s005.xlsx-Mouse_Liver_CMAP_Input-Up_Regulated_Genes
Caption: criteria yielded 95 upregulated and 87 downregulated genes to input into the CMAP pipeline (**S4 Table**)  Input and results for the CMAP analyses.(XLSX)  Click here for additional data file
Genes (24): ABCC4, ADAM11, CFD, CLN6, COTL1, CRYGN, CYP2A13, GADD45B, GAS6, GSTA5, IFI27, JUN, JUND, LBP, LCN2, LY6D, MFGE8, NTRK2, ORM2, TUBA8, UAP1L1, UGT1A10, UGT2B28, WFDC2

Column: pgen.1010228.s005.xlsx-Mouse_Liver_CMAP_Input-Down_Regulated_Genes
Caption: criteria yielded 95 upregulated and 87 downregulated genes to input into the CMAP pipeline (**S4 Table**)  Input and results for the CMAP analyses.(XLSX)  Click here for additional data file
Genes (12): ADGRF1, C4A, DSG1, FMN1, HSD3B1, LAMA3, NEB, NGLY1, OR5M3, SLC22A25, SLCO1A2, ZFAND4
